Paper: PMC1274248
Source: Rummagene, which extracts columns of genes from supplementary tables. Genes are given as human symbols even where the study used another organism, and not in the table's order.

Column: 1471-2105-6-51.nxml--Gene_Symbols
Caption: In Table **5**  CoPub Mapper single gene biological concept output. Output of the "Single Gene Biological Term Mapper" in which the top ten genes co-published with the prostate cancer disease-keyword are listed according to number of co-publicationsKLK3NPEPPSACPPGNRH1TP53BCL2INSEGFCDKN1A
Genes (9): ACP3, BCL2, CDKN1A, EGF, GNRH1, INS, KLK3, NPEPPS, TP53
